Source: Rummagene, which extracts columns of genes from supplementary tables. Genes are given as human symbols even where the study used another organism, and not in the table's order.

Genes (8): KRAS EGFR ALK IL17A TP53 LRRK2 CARD9 FUT2
Column: v1.xml-TABLE_9-Gene_locus

Paper: PMC13724226
